Paper: PMC6372606
Source: Rummagene, which extracts columns of genes from supplementary tables. Genes are given as human symbols even where the study used another organism, and not in the table's order.

Column: 41598_2018_38304_MOESM1_ESM.docx-0-Unnamed_0
Caption: leaving 70 markers for the statistical analyses. Included markers are presented in Supplementary Table **1**  Supplementary table 1., Supplementary table 2
Genes (52): ADA, AXIN1, CASP8, CCL11, CCL19, CCL20, CCL23, CCL25, CCL28, CCL4, CD244, CD40, CD5, CD6, CDCP1, CSF1, CST5, CX3CL1, CXCL1, CXCL10, CXCL11, CXCL5, CXCL6, CXCL9, DNER, FGF19, FGF21, FGF23, FGF5, HGF, IL10, IL10RB, IL12B, IL17C, IL18, IL6, IL7, KITLG, LIFR, MMP1, NGF, NTF3, OSM, SIRT2, SLAMF1, STAMBP, TGFA, TNFRSF9, TNFSF10, TNFSF11, TNFSF12, TNFSF14

Column: 41598_2018_38304_MOESM1_ESM.docx-1-Unnamed_0
Caption: leaving 70 markers for the statistical analyses. Included markers are presented in Supplementary Table **1**  Supplementary table 1., Supplementary table 2
Genes (17): ARTN, CD274, IFNG, IL10RA, IL13, IL17A, IL2, IL20RA, IL22RA1, IL2RB, IL4, IL5, LIF, NRTN, SULT1A1, TNF, TSLP

Column: 41598_2018_Article_38304.nxml--Unnamed_0
Caption: and the postpartum, of which 50 survived corrections for multiple comparisons (Tables 2 and **3**)  Markers with higher NPX values in the postpartum periodnTRANCETWEAKCCL11CCL23CXCL5IL-12BCCL13 (MCP4)CD6CXCL9CCL20CCL8 (MCP2)CD5TRAILS100A12 (ENRAGE)CCL7 (MCP3)CCL19SLAMF1SCFCCL2 (MCP1)SL-2 (MMP10)
Genes (14): CCL11, CCL19, CCL20, CCL23, CD5, CD6, CXCL5, CXCL9, IL12B, KITLG, SLAMF1, TNFSF10, TNFSF11, TNFSF12
